Gene lists read by software from the paper's tables and supplementary files (Rummagene). Names were converted to human gene symbols, whatever the organism studied; row order is not kept.

Genes (832): AATF ABCF1 ABT1 ACIN1 ACTN4 ADAR ADARB2 ADK AGO2 AGO3 AHNAK AKAP1 AKAP8 AKAP8L ALDH18A1 ALDH6A1 ALKBH5 ALYREF ANKHD1 ANKRD17 ANXA2 APEH API5 APOBEC3C AQR ARCN1 ARHGEF1 ARL6IP4 ASS1 ATP5F1A ATP5F1C ATXN2 ATXN2L BCCIP BCLAF1 BICC1 BMS1 BOP1 BRIX1 BST2 BTF3 BUD13 BYSL BZW1 C11orf68 C14orf93 C1orf35 C1orf52 C4BPA CALR CANX CAPRIN1 CASC3 CAST CCAR1 CCAR2 CCDC124 CCDC137 CCDC47 CCDC59 CCDC86 CCDC9 CCDC9B CCT4 CCT6A CDC40 CEBPZ CELF1 CFAP65 CHD2 CHD3 CHERP CHLSN CHTOP CIRBP CISD2 CKAP4 CLK3 CLNS1A CMSS1 CNBP CNOT1 COA6 COL14A1 CPEB2 CPEB3 CPEB4 CPNE3 CPSF6 CPSF7 CRKL CSDE1 CSRP1 CSTB CSTF1 CSTF2 CSTF2T CTNNA1 CWC15 DAP3 DARS1 DAZAP1 DBR1 DCAF13 DDX1 DDX10 DDX17 DDX18 DDX21 DDX24 DDX27 DDX28 DDX31 DDX39A DDX3X DDX41 DDX47 DDX49 DDX5 DDX50 DDX51 DDX52 DDX54 DDX55 DDX56 DDX6 DEK DHX15 DHX16 DHX30 DHX33 DHX36 DHX57 DHX8 DHX9 DIAPH1 DIMT1 DKC1 DMGDH DNAJC2 DNAJC21 DNTTIP2 DROSHA DSP DUSP11 DUT DYNC1H1 DYNC1LI1 DZIP3 EBNA1BP2 EDF1 EEF1A1 EEF2 EFTUD2 EIF1AX EIF2S1 EIF2S2 EIF3A EIF3C EIF3D EIF3G EIF3H EIF3L EIF4A1 EIF4A2 EIF4A3 EIF4B EIF4G1 EIF4G2 EIF4G3 EIF4H EIF5B ELAC2 ELAVL1 ELAVL2 EMG1 ENO1 ERAL1 ERI3 ESF1 ESRP2 ETF1 EWSR1 EXOSC10 EXOSC9 EZR FAM120A FAM120C FAM32A FASN FASTKD1 FASTKD2 FASTKD3 FASTKD4 FBL FCF1 FDPS FIP1L1 FKBP3 FKBP4 FLNA FLYWCH2 FMR1 FNDC3A FNDC3B FRG1 FSAF1 FSCN1 FTSJ3 FUBP1 FUBP3 FUS FXR1 FXR2 G3BP1 G3BP2 GANAB GAR1 GEMIN5 GFM1 GLRX3 GNL2 GNL3 GNL3L GOLGB1 GPATCH4 GRB2 GRN GRSF1 GRWD1 GSPT1 GSPT2 GTF2E2 GTF2F1 GTPBP1 GTPBP10 GTPBP4 H1-0 H1-2 H1-5 H4C8 HDGF HDLBP HEATR1 HELZ HERC5 HLTF HMGB1 HMGB2 HNRNPA0 HNRNPA1 HNRNPA2B1 HNRNPA3 HNRNPAB HNRNPC HNRNPD HNRNPDL HNRNPF HNRNPH1 HNRNPH2 HNRNPH3 HNRNPK HNRNPL HNRNPLL HNRNPM HNRNPR HNRNPU HNRNPUL1 HNRNPUL2 HSP90AA1 HSP90AB1 HSPA1B HSPA8 HSPA9 HSPB1 HSPD1 HSPE1 HTATSF1 HUWE1 IFI16 IFIT2 IGF2BP1 IGF2BP2 IGF2BP3 ILF2 ILF3 IMP3 ISG20L2 ISY1 KHDRBS1 KHSRP KIF1C KNOP1 KRI1 KRR1 KRT18 KTN1 LARP1 LARP4 LARP4B LARP7 LAS1L LGALS1 LGALS3 LLPH LRP1 LRPPRC LRRC59 LSM1 LSM14A LSM2 LSM3 LSM4 LTA4H LUC7L2 LUC7L3 LYAR MAK16 MAP4 MARK2 MATR3 MAZ MBNL1 MBNL2 MBNL3 MDH2 MECP2 MEPCE METAP2 METTL16 MEX3C MEX3D MFAP1 MKI67 MKRN1 MOV10 MPHOSPH10 MRM1 MRM3 MRPL1 MRPL11 MRPL13 MRPL15 MRPL2 MRPL27 MRPL28 MRPL3 MRPL32 MRPL37 MRPL39 MRPL4 MRPL41 MRPL42 MRPL43 MRPL45 MRPS11 MRPS15 MRPS23 MRPS24 MRPS28 MRPS30 MRPS31 MRPS5 MRPS7 MRTO4 MSI2 MTCL1 MTDH MTHFSD MTIF2 MTPAP MTREX MYBBP1A NAA15 NAA38 NAP1L4 NAT10 NCBP2 NCBP3 NDUFV3 NELFE NFX1 NGDN NGRN NHP2 NIFK NIP7 NKRF NLRP11 NMD3 NME1 NOA1 NOC2L NOC3L NOC4L NOL10 NOL11 NOL12 NOL6 NOL7 NOL8 NOLC1 NONO NOP14 NOP16 NOP2 NOP53 NOP56 NOP58 NOP9 NOSIP NPM1 NPM3 NQO1 NSA2 NSRP1 NSUN2 NSUN5 NUCLEOLIN NUDT21 NUFIP2 NUSAP1 NVL NXF1 OASL P4HB PA2G4 PABPC1 PABPC4 PABPN1 PARN PARP1 PARP12 PATL1 PCBP1 PCBP2 PCBP3 PCBP4 PCSK9 PDCD11 PDIA3 PDIA4 PEBP1 PEG10 PES1 PHF5A PHF6 PKM PKN2 PLEC PNN POLDIP3 POLR1G POLR2B POLRMT POP1 POU5F1 PPAN PPHLN1 PPIA PPIB PPIE PPIG PPIL4 PPRC1 PRDX1 PRPF31 PRPF38B PRPF6 PRPF8 PRR3 PRRC2B PRRC2C PSIP1 PSMD4 PSPC1 PTBP1 PTBP2 PTBP3 PTCD1 PTCD2 PTCD3 PTPN1 PTRH1 PUF60 PUM1 PUM2 PUM3 PURA PURB PUS1 PUS7 PWP2 R3HDM1 R3HDM2 RACK1 RALY RALYL RAN RAVER1 RAVER2 RBFOX2 RBM10 RBM12 RBM12B RBM14 RBM15 RBM15B RBM19 RBM22 RBM25 RBM26 RBM27 RBM28 RBM3 RBM33 RBM34 RBM38 RBM39 RBM4 RBM42 RBM45 RBM47 RBM4B RBM6 RBM7 RBMS1 RBMS2 RBMX RBMX2 RBPMS RC3H1 RC3H2 RCC1L RCC2 RDX REPIN1 REXO4 RIDA RIMS1 RNPS1 RPF2 RPGR RPL10 RPL10A RPL13 RPL13A RPL14 RPL15 RPL17 RPL18A RPL19 RPL21 RPL22 RPL23 RPL23A RPL24 RPL27 RPL28 RPL29 RPL3 RPL30 RPL31 RPL32 RPL35 RPL35A RPL36 RPL4 RPL5 RPL6 RPL7 RPL7A RPL7L1 RPL8 RPLP0 RPN1 RPP25 RPP30 RPS10 RPS11 RPS12 RPS15 RPS15A RPS19BP1 RPS2 RPS20 RPS21 RPS24 RPS26 RPS27A RPS28 RPS3 RPS3A RPS4X RPS5 RPS6 RPS7 RPS8 RPS9 RPUSD2 RPUSD3 RPUSD4 RRP1 RRP12 RRP1B RRP36 RRP7A RRP8 RRP9 RRS1 RSL1D1 RTCA RTCB RTF1 RTN4 RTRAF S100A16 S100A4 SAFB SAFB2 SAMD4A SAMSN1 SARNP SART1 SART3 SBDS SCAF11 SCG3 SEC61B SEC63 SECISBP2 SECISBP2L SERBP1 SERPINH1 SF1 SF3A1 SF3A2 SF3A3 SF3B1 SF3B2 SF3B4 SFPQ SLBP SLC16A3 SLC25A5 SLC35G6 SLC3A2 SLIRP SLTM SMNDC1 SND1 SNIP1 SNRNP200 SNRNP40 SNRNP70 SNRPD1 SNRPD2 SNRPG SNTB2 SNU13 SON SORBS2 SPATS2 SPATS2L SPEN SPOUT1 SRFBP1 SRP14 SRP19 SRP54 SRP68 SRP72 SRPK2 SRPRA SRRM2 SRRT SRSF1 SRSF11 SRSF2 SRSF3 SRSF4 SRSF5 SRSF6 SRSF7 SRSF8 SRSF9 SSB SSBP1 SSRP1 STAU2 STIP1 STRAP STRBP STXBP1 SUB1 SUCLG1 SUGP2 SUMO1 SUPT16H SUPT5H SUPT6H SUPV3L1 SURF6 SYF2 SYNCRIP SYNE1 TAF15 TARDBP TASOR TBL2 TBL3 TCERG1 TCF20 TCOF1 TDRD3 TEFM TENT4B TENT5A TES TFAM TFB1M TFRC THRAP3 THUMPD1 TIA1 TIAL1 TMSB4X TNPO1 TNRC6B TNS1 TOP1 TOP3B TPD52L2 TPR TPT1 TRA2A TRA2B TRAP1 TRIM25 TRIM56 TRIP6 TRMT1 TRMT10A TRMT10C TRMT1L TRMT2A TRMT6 TRNAU1AP TRUB2 TSLIG3A TSR1 TUFM TUT4 TUT7 TWF2 TXN U2AF1 U2AF2 UBA1 UBAP2 UBAP2L UBE2I UBE2L3 UBFD1 UCHL5 UNK UPF1 UPF3B URB1 USO1 USP10 USP36 UTP11 UTP14A UTP15 UTP18 UTP20 UTP23 UTP25 UTP3 UTP4 WDR3 WDR36 WDR43 WDR6 WDR75 XIRP1 XPO5 XRCC5 XRCC6 XRN1 XRN2 YARS1 YBX1 YBX3 YTHDC1 YTHDC2 YTHDF1 YTHDF2 YTHDF3 YWHAE YWHAZ ZC3H10 ZC3H11A ZC3H14 ZC3H15 ZC3H18 ZC3H4 ZC3H7A ZC3H7B ZC3H8 ZC3HAV1 ZCCHC17 ZCCHC3 ZCCHC7 ZCCHC8 ZCCHC9 ZCRB1 ZFC3H1 ZFP36 ZFP36L1 ZFP36L2 ZFR ZMAT3 ZNF106 ZNF326 ZNF598 ZNF622 ZNF638 ZNFX1 ZRANB2 ZYX
Column: DataSheet_1.csv--ID
Caption: The names of the repository/repositories and accession number(s) can be found in the article/ **Supplementary Material**  Click here for additional data file

Paper: PMC9062106
